Paper: PMC8563709
Gene lists read by software from the paper's tables and supplementary files (Rummagene). Names were converted to human gene symbols, whatever the organism studied; row order is not kept.

Column: 41419_2021_4121_MOESM2_ESM.xlsx-vs_DS-Table_3_genes_belonging_to_the_induction_list_A_and_to_the_lysosomal_biogenesis_list_B_differentially_expressed_in_the_DS_fibroblasts_dataset; 41419_2021_4121_MOESM2_ESM.xlsx-vs_DS-Unnamed_3
Caption: patients, in which we identified a mitophagy and autophagy deficit associated with mTORC1 hyperactivation [**2**]  Table 2
Genes (11): ATG7 ATP6V0E1 CD63 CLCN3 CLCN7 CTSB CTSS GABARAPL1 GNS MAP1LC3B SCPEP1

Column: 41419_2021_4121_MOESM2_ESM.xlsx-vs_dataset_Wtstrav_WT-Table_3_genes_belonging_to_the_induction_list_A_and_to_the_lysosomal_biogenesis_list_B_differentially_expressed_upon_starvation; 41419_2021_4121_MOESM2_ESM.xlsx-vs_dataset_Wtstrav_WT-Unnamed_3
Caption: patients, in which we identified a mitophagy and autophagy deficit associated with mTORC1 hyperactivation [**2**]  Table 2
Genes (32): ATG10 ATG14 ATG16L1 ATG3 ATP6V0B ATP6V0D1 ATP6V1C1 ATP6V1H BCL2 CD63 CLCN3 CLCN7 CTSA GAA GABARAP GABARAPL1 GBA1 GNS LAMP1 MAP1LC3B MCOLN1 NBR1 NEU1 OPTN PINK1 PSAP SQSTM1 TPP1 ULK1 UVRAG WDR45 WIPI1

Column: 41419_2021_4121_MOESM1_ESM.xlsx-Autophagy_core-Genes_that_are_listed_more_than_once_are_marked_with_the_red_color
Caption: 604 genes of our list belong to 6 main categories: MTOR and upstream pathways (**1**)  Table 1
Genes (191): ABL1 ABL2 ACVR2B AK7 ALPK2 AMBRA1 ATG10 ATG101 ATG12 ATG13 ATG14 ATG16L1 ATG16L2 ATG2A ATG2B ATG3 ATG4A ATG4B ATG4C ATG4D ATG5 ATG7 ATG9A ATG9B BAG3 BCL2 BCL2L1 BECN1 BECN2 BIRC5 BMX BNIP3L C9orf72 CALCOCO2 CAPN1 CAPN2 CAPNS1 CAST CBL CDC42SE2 CFTR CHKA CISD2 CLK2 CLK3 CLN3 CUL3 CUL4A CUL4B CUL5 CYBB DAPK1 DAPK2 DAPK3 DGKB DRAM1 DYNLL1 EI24 ELAPOR1 EVA1A FEZ1 GABARAP GABARAPL1 GABARAPL2 GLYCTK GOLGA2 HDAC1 HDAC10 HDAC2 HDAC6 HERC1 HMGB1 HSPA1A IKBKB IRGM ITPR3 LIMK1 LY6G5B MAP1LC3A MAP1LC3B MAP1LC3B2 MAP1LC3C MAP3K1 MAPK14 MAPK4 MAPK8 MARK4 MCOLN3 MOS MST1 MTDH MYO6 NBR1 NEDD4 NEDD4L NEK9 NME4 NOX4 NRBP2 NUAK1 OPTN PAQR3 PCM1 PDCD6IP PGK2 PICALM PIK3AP1 PIK3C3 PIK3R4 PIM2 PINK1 PMAIP1 PPP2R2A PRDX5 PRKACA PRKCE PRKDC PXN RAB11A RAB11B RAB18 RAB1A RAB1B RAB23 RAB24 RAB25 RAB32 RAB33B RAB35 RAB3GAP1 RAB4A RAB4B RAB5A RAB5B RAB5C RAB7A RAB8A RAB8B RAB9A RB1CC1 RHOQ RNF2 RUBCN SCOC SH3GLB1 SKAP1 SLAMF1 SMURF1 SNAP29 SQSTM1 STING1 STK38 STK39 STUB1 SUPT20H TAX1BP1 TBK1 TECPR1 TGM2 TIE1 TLR4 TM9SF1 TMEM59 TMEM74 TP53INP1 TPD52L3 TRAF6 TRIM13 TSKS U2AF1 UCP2 ULK1 ULK2 ULK3 USP10 USP11 USP16 USP25 USP7 USP8 UVRAG VMP1 WAC WAS WDFY3 WDR45 WDR45B WIPI1 WIPI2 WNK1 ZFYVE1

Column: 41419_2021_4121_MOESM1_ESM.xlsx-Autophagy_core-Unnamed_1
Caption: 604 genes of our list belong to 6 main categories: MTOR and upstream pathways (**1**)  Table 1
Genes (101): AMBRA1 ATG10 ATG101 ATG12 ATG13 ATG14 ATG16L1 ATG16L2 ATG2A ATG2B ATG3 ATG4A ATG4B ATG4C ATG4D ATG5 ATG7 ATG9A ATG9B BAG3 BCL2 BCL2L1 BNIP3L CALCOCO2 CISD2 CYBB DAPK1 DAPK2 DRAM1 ELAPOR1 GABARAP GABARAPL1 GABARAPL2 GOLGA2 HDAC1 HDAC10 HDAC2 HDAC6 HMGB1 HSPA1A MAP1LC3A MAP1LC3B MAP1LC3B2 MAP1LC3C MAPK8 NBR1 NEDD4 NOX4 PAQR3 PICALM PIK3R4 PIM2 PINK1 PMAIP1 RAB11A RAB11B RAB1A RAB1B RAB23 RAB24 RAB25 RAB32 RAB33B RAB35 RAB4A RAB4B RAB5A RAB5B RAB5C RAB7A RAB8A RAB8B RAB9A RB1CC1 RHOQ RNF2 RUBCN SCOC SH3GLB1 SLAMF1 SMURF1 STING1 STK38 STK39 TBK1 TECPR1 TLR4 TRAF6 UCP2 ULK1 ULK2 ULK3 UVRAG VAMP1 WAC WDFY3 WDR45 WDR45B WIPI1 WIPI2 ZFYVE1

Column: 41419_2021_4121_MOESM1_ESM.xlsx-Autophagy_regulators-Genes_that_are_listed_more_than_once_are_marked_with_the_red_color
Caption: 604 genes of our list belong to 6 main categories: MTOR and upstream pathways (**1**)  Table 1
Genes (68): ATF2 ATF3 ATF4 ATF5 ATF6 BDNF CEBPB CREB1 CRTC2 DDIT3 E2F1 EGR1 EIF2A EPAS1 ESR2 FOS FOXO1 FOXO3 FOXO4 FOXO6 HEY2 HIF1A HSF1 IRF1 JUN JUNB KEAP1 LMX1A LMX1B MAPK1 MAPK3 MEF2A MITF MYC NACC1 NFE2L1 NFE2L2 NFKB1 NR1H4 NRF1 PPARA PPARG PPARGC1A PPARGC1B RARA RELA RELB RFX1 SIRT1 SIRT2 SIRT3 SIRT4 SIRT5 SIRT6 SIRT7 SOX2 SP1 STAT1 STAT3 TFE3 TFEB TFEC TNFAIP3 TP53 XBP1 YY1 ZEB1 ZKSCAN3

Column: 41419_2021_4121_MOESM1_ESM.xlsx-Mitophagy-Genes_that_are_listed_more_than_once_are_marked_with_the_red_color
Caption: 604 genes of our list belong to 6 main categories: MTOR and upstream pathways (**1**)  Table 1
Genes (79): AMBRA1 ATP13A2 BAG4 BCL2L1 BCL2L13 BECN1 BNIP3 BNIP3L CALCOCO2 CERS1 DNM1L FBXO7 FIS1 FLCN FNIP1 FUNDC1 HDAC6 HSPA1L HTRA2 LRPPRC MAPK1 MAPK14 MCL1 MFF MFN1 MFN2 MIEF1 MIEF2 MITF MUL1 NIPSNAP1 NIPSNAP2 OPA1 OPTN PARK7 PHB1 PHB2 PINK1 PRKN RAB5A RAB5B RAB5C RAB7A RB1CC1 RHEB RNF185 ROCK1 SESN2 SIAH3 SIRT2 SIRT3 SIRT5 SMURF1 SOX2 SPATA18 SQSTM1 SREBF1 SREBF2 STING1 TAX1BP1 TBC1D15 TBC1D17 TBK1 TFE3 TFEB TFEC TGM2 TOMM7 UBE2D2 UBE2D3 UBE2L3 UBE2N ULK1 USP15 USP30 USP35 USP8 VCP ZNF746

Column: 41419_2021_4121_MOESM1_ESM.xlsx-Mitophagy-Unnamed_1
Caption: 604 genes of our list belong to 6 main categories: MTOR and upstream pathways (**1**)  Table 1
Genes (35): AMBRA1 BNIP3 BNIP3L CALCOCO2 FIS1 FUNDC1 MAPK1 MCL1 MFF MFN1 MFN2 MITF OPA1 PARK7 PHB1 PINK1 RAB5A RAB5B RAB5C RAB7A RB1CC1 RHEB SIRT2 SIRT3 SIRT5 SMURF1 SOX2 SREBF1 SREBF2 TBK1 TFE3 TFEB TFEC ULK1 ZNF746

Column: 41419_2021_4121_MOESM1_ESM.xlsx-Docking_and_fusion-Genes_that_are_listed_more_than_once_are_marked_with_the_red_color
Caption: 604 genes of our list belong to 6 main categories: MTOR and upstream pathways (**1**)  Table 1
Genes (22): ARL8B ATG14 BIRC6 EPG5 GORASP2 RAB20 RAB39A RAB7A RUFY4 SNAP29 STX17 TECPR1 VAMP3 VAMP7 VPS11 VPS16 VPS18 VPS33A VPS39 VPS41 VTI1A YKT6

Column: 41419_2021_4121_MOESM1_ESM.xlsx-Lysosome-Official_Gene_symbol
Caption: 604 genes of our list belong to 6 main categories: MTOR and upstream pathways (**1**)  Table 1
Genes (162): ABCA2 ABCA5 ABCB9 ACP2 ACP5 ADA AGA AP1G1 AP3B1 ARL8A ARL8B ARSB ARSD ARSG ASAH1 ATP13A2 ATP6V0A2 ATP6V0A4 ATP6V0C ATP6V0D1 BCL10 CCZ1 CD1B CD1E CD68 CHID1 CHIT1 CLCN5 CLCN6 CLCN7 CLN5 CST3 CTBS CTNS CTSA CTSB CTSC CTSD CTSF CTSH CTSK CTSO CTSS CTSZ DAB2 DNAJC5 DNASE2 DOC2A DRAM1 DRAM2 EGF EPDR1 FNBP1 FUCA1 GAA GALC GALNS GBA1 GGH GLA GLB1 GM2A GNS GPR137B GUSB HCK HEXA HEXB HGSNAT HPS1 HPS4 HPSE HYAL1 HYAL2 HYAL3 IDS IDUA IFI30 ITM2C KCNE1 LAMP1 LAMP2 LAMP3 LGMN LIPA LITAF LMBRD1 LRBA LRP2 MAN2B1 MAN2B2 MANBA MARCHF8 MCOLN1 MFSD8 MYO7A NAGA NAGLU NCSTN NEU1 NEU4 NPC1 NPC2 PCSK9 PCYOX1 PEBP4 PGAP6 PI4K2A PIP4P1 PIP4P2 PLBD2 PLD1 PPT1 PPT2 PRCP PRDX6 PSEN1 RAB14 RAB27A RAB5C RAMP2 RAMP3 RILP RNASET2 RNF13 SCARB2 SGSH SIAE SIDT2 SLC11A2 SLC15A3 SLC17A5 SLC29A3 SLC36A1 SMPD1 SPACA3 SPHK2 SRC STARD3 STS STX7 TCIRG1 TECPR1 TMEM192 TMEM59 TMEM74 TMEM9 TPCN1 TPCN2 TPP1 TRIM23 TSPAN1 UNC93B1 VMA21 VPS11 VPS16 VPS18 VPS35 VPS39 WDR48 ZNRF1 ZNRF2

Column: 41419_2021_4121_MOESM1_ESM.xlsx-Lysosome-related_genes-Official_Gene_symbol
Caption: 604 genes of our list belong to 6 main categories: MTOR and upstream pathways (**1**)  Table 1
Genes (33): ATP6AP1 ATP6AP2 ATP6V0A1 ATP6V0B ATP6V0E1 ATP6V0E2 ATP6V1A ATP6V1B1 ATP6V1B2 ATP6V1C1 ATP6V1C2 ATP6V1D ATP6V1E1 ATP6V1E2 ATP6V1F ATP6V1G1 ATP6V1G2 ATP6V1G3 ATP6V1H CLCN3 CLN6 CPQ CSTB CTSE CTSG CTSL LAMTOR1 MT3 PSEN2 RAB34 RILPL1 SCPEP1 SLC38A9

Column: 41419_2021_4121_MOESM3_ESM.xlsx-Sheet1-Gene_name
Caption: STEPONE Real-Time PCR System (Applied Biosystems™). The oligos primers are listed in Supplementary Table **3**  Supplementary Table 3
Genes (20): ATG10 ATG14 ATG16L1 ATG3 ATG7 ATG9A BCL2 GABARAP GABARAPL1 HPRT1 MAP1LC3B NBR1 OPTN PINK1 SQSTM1 ULK1 ULK2 UVRAG WDR45 WIPI1
